Source: Rummagene, which extracts columns of genes from supplementary tables. Genes are given as human symbols even where the study used another organism, and not in the table's order.

Genes (29): HRAS, PIK3CA, RAC1, KEAP1, NFE2L2, ASXL1, CDKN2A, TP63, CASP8, NSD1, NOTCH2, RB1, B2M, EPHA2, TERT, FGFR3, KDM6A, AJUBA, PTEN, NOTCH1, KRAS, RHOA, TP53, FBXW7, ZNF750, FAT1, TGFBR2, DDX3X, KMT2D
Column: 41467_2024_53390_MOESM4_ESM.xlsx-3_List_of_all_somatic_variants-GENE; 41467_2024_53390_MOESM4_ESM.xlsx-4_Mut_comparison-gene; 41467_2024_53390_MOESM6_ESM.xlsx-Fig_4-Unnamed_11; 41467_2024_53390_MOESM6_ESM.xlsx-Fig_S9-Unnamed_4

Paper: PMC11491468
